Paper: PMC11817102
Source: Rummagene, which extracts columns of genes from supplementary tables. Genes are given as human symbols even where the study used another organism, and not in the table's order.

Column: CB-006-D4CB00220B.nxml-Table_1-Family_name
Genes (13): MAP1LC3A, UFM1, NEDD8, MAP1LC3B, GABARAPL2, GABARAPL1, SUMO3, UBD, SUMO4, URM1, ATG12, GABARAP, ISG15

Column: CB-006-D4CB00220B.nxml-Table_1-Enzymatic_machinery
Genes (5): UBA5, UBA7, ATG7, NAE1, SAE1

Column: CB-006-D4CB00220B.nxml-Table_1-Proteases
Genes (6): UBE2I, UFC1, USE1, ATG10, UBE2M, ATG3

Column: CB-006-D4CB00220B.nxml-Table_1-Unnamed_4
Genes (5): UFSP1, UFSP2, SENP8, USP18, USPL1
